Gene lists read by software from the paper's tables and supplementary files (Rummagene). Names were converted to human gene symbols, whatever the organism studied; row order is not kept.

Genes (29): RPL10, RPL13, RPL15, RPL17, RPL18, RPL18A, RPL19, RPL21, RPL24, RPL27, RPL28, RPL29, RPL3, RPL34, RPL35, RPL37A, RPL5, RPL6, RPL7A, RPL9, RPLP1, RPS10, RPS13, RPS17, RPS20, RPS25, RPS5, RPS6, RPS9
Column: 12864_2017_Article_4174.nxml--Gene_symbol
Caption: ribosomal protein families were down-regulated in host plants in response to dual infection by CTV-B**2**  Transcripts encoding ribosomal proteins were differentially regulated in Citrus sinensis in response to infection by CTV-B2/CaLas-B232 and CTV-B6/CaLas-B232Citrus sinensisRPS5RPS6RPS9RPS10RPS13RPS17RPS20RPS1GHS1/S21RPS4BRPS5ARPS8ARPS13ARPS16ARPS19CRPS20BRPS23BRPS24BRPS25RPS26CPSRP3RPS30ARPL3RPL5RPL6RPL9RPL10RPL13RPL15RPL17RPL18RPL19RPL21RPL24RPL27RPL28RPL29RPL34RPL35RPL3ARPL6BRPL7CRPL15ARPL17BRPL18CRPL24ARPL32ARPL37CRPL7ARPLP1RPP3ARPL18ARPL37ARRL13ABBC1/L13a

Paper: PMC5664567
